Paper: PMC8853518
Source: Rummagene, which extracts columns of genes from supplementary tables. Genes are given as human symbols even where the study used another organism, and not in the table's order.

Column: pcbi.1009800.s007.xlsx-M_Fatty_Acid_PPAR-Unnamed_4
Caption: performed an IPA Core Analysis on the genes within the blood-brain modules (S4 and **S5**)  The full IPA pathway enrichment results for the genes in the blood-brain modules.(XLSX)  Click here for additional data file
Genes (25): NUDT2 HSD17B11 CYCS AMDHD2 DDX23 ACSBG1 MTAP ACAA2 NRG4 RAB4B ACACB LSS NAMPT EXOC3 F8 TAF6 MIF ABRAXAS1 ECHS1 LGALS1 ALDH3A2 HSPB8 ARHGEF5 ECHDC1 FLAD1

Column: pcbi.1009800.s005.xlsx-amyF_upstream_regs_data-Unnamed_0
Caption: in each tissue using Ingenuity Pathway Analysis software. The full results are reported in **S3 Table**  The full IPA pathway enrichment analysis and upstream regulator analysis for the differentially expressed genes (CIE versus Air, p < 0.05).(XLSX)  Click here for additional data file
Genes (476): VWF IFNK SLPI NEK2 NCOA3 RXFP2 LSM10 HOXD12 DDX4 FANCE SMO PLP1 SOX2 MED1 ULK4 CASP7 USF2 LASP1 DOCK8 FAM3B HSPG2 TTN STAT2 IFI30 PAX9 IFNL1 PHF5A ZYG11A AR IGF1 DHH BAX PPT1 HSD11B1 CLTC CCL19 KLF4 ADAMTS7 NFKBIA SMARCC2 TRIM21 TCF7L2 CLIC4 IRAK1 PRPF19 TBK1 DAZ2 GPLD1 SMAD7 EGLN1 NUMB NRAS SLC25A4 CEBPB DLL1 GJA3 FGFR1 UBE2I DGCR8 NUCB2 IFNA17 DCX CLEC2A GNLY MCM8 RIGI PADI4 CXCR1 ITGAL FIGLA RBP4 IL6 PRKCD TAPBP KLF11 TCEAL7 TNNT2 BCL3 SLCO1C1 ABI1 NFKB1 DLL3 HOXC5 PIKFYVE HNF4A CNTF PTPN13 MEF2C FANCF GATA6 EIF2S1 NCR1 REN C5 SIRT1 FOXF1 NHERF1 STK11 LITAF PNPT1 LCN2 SLC18A3 NCKAP1 RXRB PTEN DICER1 RHOA ZNF496 PTPRM STAT3 ATF2 RPGRIP1L CNOT7 YAP1 ZBTB48 HOXC6 IL18 SHH IFNB1 CPE IL2 IRF8 TAP1 SLC19A1 RBM25 IL1B TRIL IL12A SPINDOC BMPR2 CDKN2A SPARC CDKN2C TNF MAP2K1 BTG3 IGSF11 ITGB2 JAM2 SIM2 ABI2 SOCS1 CEACAM1 FKBP8 SASH1 TSHR DCTN4 ARL16 GDF9 MAPK1 CCR1 SMARCB1 SERPINF1 PLOD1 HDAC1 RBM15 BOC HOXA13 IFNAR1 MSGN1 ADAM8 FBXO42 SRF ING1 CHUK IL1A VCAN CACNA1B DNASE2 MOG ZNF106 OSM CHRD TARDBP TREM2 TBX5 IKBKE PRRX1 SMG6 TIAL1 PTK6 ALKBH3 RAC1 LMNB1 PARVA NRXN1 TNFSF9 CTSG EBI3 PTCH1 ICMT PRL BCR PTGER4 IRF1 TRPV4 RPSA KAT2B TNFRSF11A HEY2 TGM2 ZYG11B RARA NR2F1 GATA4 MAVS IL17RA ETS2 TBXT SRY TMEM231 ACOX1 RBP1 HTR4 NFATC2 CBX2 COMMD3-BMI1 NFKB2 CHADL MRTFA NR3C2 POU2AF1 TNFSF10 RHO CNTFR CCR7 HSPA5 HIVEP3 EIF2AK4 KLF13 REG4 IKZF3 ITGB3 TIFA SP1 USP20 CKS2 TAF6 IL27 TBX21 TLL1 CYP24A1 PAX8 CD40 SEMA6A COMMD5 BMP4 HPX CYP1A2 FGF2 OGA IGK LRBA VIPR1 TGFB3 FGF19 INSC ACVRL1 IL21 GAN IL10 SPIN1 COMMD9 RB1 TLX3 MYRF SOAT1 PIK3CG RXRA ROBO1 RARB GNA15 IRF7 HMGN5 ZFPM2 TIRAP TGFB2 IGFBP4 EP300 IRF9 WNT5A KAT5 SMARCA4 CD27 DIO2 DDX3X GAB2 P2RY6 NLRC5 KLRB1 ZC3H12C LIFR B9D1 CCL3L3 IL31 ADCY6 PTGDR2 TNNI3 CAV1 CIITA JAK1 FANCC CREB1 ZNF740 PDCD1 IL1R1 MMP1 CX3CL1 SLC32A1 LCTL MRC1 REG1A PTHLH EPAS1 GAL NFIC BBS10 TICAM1 RACK1 BSG EGFL7 AGT MAP2K6 MYOCD NLRP12 LIF PRKD1 DNM1L MAP2K4 ITGA5 TNFRSF12A PIEZO1 SLC6A1 IL10RA TNFSF14 PPP4C TGFBR2 MSI1 TONSL LDLR KITLG PAX6 PTPRN IFNA2 STING1 RASSF1 AIRE ACKR2 ADAM10 IGF2BP1 RAG1 RBP7 CACTIN PRPF4 RET TP53 DIO3 TLR7 RDH5 PAF1 LAMA5 CSF3 B4GALT6 SLC16A2 PARP9 TRAPPC9 STAT6 SPEN ARR3 CD40LG NCR3 TAAR1 KLF2 RC3H1 STAT1 USP13 LTBR EPHB4 RBM8A TNFRSF1A PRKG2 IL1RN BAZ1A RXRG MAPK9 CXCR2 SLC5A5 RNASEH2B GSTA4 RCE1 TRIM24 MUC1 DCAF1 CLPTM1L BCKDK IKZF1 CARD11 TNFRSF17 TLR5 CD2 SP110 NQO1 DUSP1 DEPTOR ICAM1 BMP2 IFNG SIRPA IGFBP3 APLN MCOLN2 HMOX1 PGR GKN1 SIM1 PTGES2 PRKCA SPIB WNT7B ADAM15 GLO1 MACROH2A1 IRF5 MAPK14 CCL11 RNASE2 FANCL IRF2 PRDM16 RRAS NKX2-1 IRF3 IL24 BCL11A SLC9A3 PDCL3 IL12B HMGB1 NR5A1 CDC23 FERD3L BTK MYCN TLR4 TERF2IP MYH6 OLR1 NOS3 SAMSN1 ARHGAP35 FANCG GPR37L1 PLAU GSTA1 RAP1B TRPC6 NDP SNCA NKX2-3 FGFR3 FMN1 MAP7 PARP1 RIC3 GDF3 ELAVL1 RNPS1 TNFRSF1B ANGPT1 FOXN2 SP3 USP18 LY96 IFIT2 TYROBP CREBBP

Column: pcbi.1009800.s005.xlsx-amyM_upstream_regs_data-Unnamed_0
Genes (296): EIF2AK2 MARCHF5 IFNG IRF4 NFE2L2 BSCL2 NEDD4L CLEC11A VWF IL22 FOXP3 LHX1 HNF1A IL27 IL7 CC2D1A IFNL1 IRF3 HSF1 EDEM1 FICD CLCN5 HBEGF CNOT7 MYCBP AGT VEGFA NR3C1 RARB WT1 APBA3 USF2 NOTCH1 HIF3A DMP1 TGFB1 IL33 MAF PNPLA2 NLRX1 TBK1 HNF4A PRDM1 LONP1 MAP2K7 TFAP2C CLUH IFNB1 LMNB1 DNMT3A BCL2 SASH1 PLAGL1 KCNN4 MYC DOCK8 HIPK2 COMT RPS19 CD5 BAX ACKR2 SDHA DAP3 IRF5 PRKAA1 FCER1G NGLY1 IL13 RXRG CST5 GATA1 CDKN2A NOD2 TNIP1 IFNA21 RNASEH2A PPARD RAC2 BAG1 CFTR BLM CBFA2T3 CELA1 LDLR NR1I2 TNF SERPINA12 CD40 ATF6B IKBKG IFNA16 H1-4 IFNA5 NTRK2 PAX7 POMC TNFSF14 HSPA5 IL4 ACOX1 SGPP2 MYOD1 TRIM24 NRAS EHMT1 KMT2D CHUK SFTPA2 UXT PLA2R1 CASZ1 LIPE IFNA14 HTRA1 IL2 STAT1 ERG PPARA CD86 ATP5IF1 RHO IRF7 ZAP70 RPS3 IL17RA AIMP2 STAT3 TLR7 WFS1 CTSG USE1 VGLL4 IKBKE TOR1A TCF7L2 CCKBR IL1A MAVS EPAS1 IFNA6 ERVW-1 TLR3 TXN SUMO2 HFE RIGI IL9 LRPPRC USP22 PPP1R13L BCL11B STAT6 FASN ZBTB16 RARRES2 NR1D2 CNGB3 IL1R1 TRPS1 SLC9A3 SOCS1 ITPR2 CD44 CD36 INHBC NR4A2 CEBPA IL21 THBS4 TF PRKAA2 EGF TCF4 NEUROG1 TAB1 FOS NR1I3 MRPL12 STAT2 CXCR4 ADM HMGN1 TCF3 PROX1 SRF SDF4 INS TP53 SIRT3 ING1 NR1H2 IFNA10 DCC IL9R CUEDC2 RARG BAK1 IL11 NFKBIA POR MTG1 HIC1 IFNA8 ORC6 HOXA10 PNPT1 NELFCD IFNA2 PTPN11 KAT6A CDH11 CXCL12 IFNE TICAM1 RET PDIA6 MECP2 NPC1 RORA PIK3CG SEC23B FOXO1 MED13 TGM2 MYCN HR NR5A2 APEX1 NCKAP1L N4BP1 ESRRA WWC1 DYSF CFB ANGPT2 CD46 HNF1B RCE1 CARD14 RXRA KLF1 PSMB8 PTP4A1 LAMTOR2 FOXM1 ATG5 YWHAZ JAG2 IDH1 ALDH2 TGFB3 SMARCA4 CD55 IL15 PLA2G2E LIPC BRD3 BCOR CBFB ELAVL1 MTF2 PSMB11 KLF9 PPARG NCOA3 PTEN LDB1 APOE SOX11 SLC30A7 MIF CSHL1 PRNP FAS THRA IL24 TAP1 IL10RA IL6 PDLIM2 IFIH1 ZNF106 CYP27A1 PIWIL2 NR1H3 IFNAR1 RBMX RUNX1 CTTN ADORA2A NELFE IFNA7 IFNA4 CD40LG ST3GAL5

Column: pcbi.1009800.s005.xlsx-pfcF_upstream_regs_data-Unnamed_0
Genes (326): CABLES1 NCR3 SLC13A5 PTEN PRPF4 MAP3K1 CCNI PADI4 TCL1A PTHLH TAP1 MMP14 ITGB8 STX3 MAPK7 MIF PAX5 TLR7 MEMO1 WDR13 GPBP1 BTK SLC17A6 OGT SLC9A1 DHX58 BAG1 CEBPB CSF2RA S100A14 PTPN9 TAPBP HEYL CREBBP SCML2 FOXM1 CABIN1 RHBDF2 BAX DPP4 INSR IRF2 AATF IL10RA TRIM28 RNF144B IKBKG MED15 IFT88 KIF3A ADAM8 PRKD1 LIF ALOX12 PPM1A CDKN2A ING3 MBD2 NLRC5 BAK1 N4BP2L2 FANK1 CACTIN RSU1 PEX2 APOE SRCAP IFNLR1 MFSD2A RELB IL27 BID GP1BA NFATC2 EPCAM KDM5B MAGED1 IFNA2 IL22 S100A4 ARMC10 PRR7 DCTN4 DDX3X KDM2B RB1CC1 SLC13A1 CXCL3 FAS ESRRB IFNL1 CXXC1 LGALS8 HNRNPK YWHAQ RXRB HOXB3 AIFM1 ITGA5 EBF4 JADE1 OSMR RPTOR PPIF HIC1 HGF TRIL ATF3 ELK4 FKBPL HPGD NQO1 ZBTB5 B4GALNT1 GATA2 IFNAR1 POLDIP3 CCL14 PIK3CG UBE2E1 TNFSF11 MTDH ADRA1B TAB1 PLAUR IL1R1 CELA2A DHX8 CELF1 HDAC10 STAT3 SREBF1 FOXD3 RHBDF1 MET IFI30 PSEN2 IFNG DNASE1L3 RAP1B IFNA4 IKZF1 HLX ABCA12 STK11 FXYD1 TNFRSF1A SOAT1 KLF16 ERG ELAVL1 MRC1 BCAP31 CCL3L3 IL15 BAG3 CDC23 MAP3K7 AURKA AKT1 ERBB2 IRF1 KLRB1 IL6R TASP1 GNB1 NCR1 ADRA1D SREBF2 FOXP3 SPAG9 GNB2 TTN ZNF451 TAL1 GSTM5 NLRP12 RANBP9 ACVR2B BRCA1 CRTAP IRF8 LDLR SCGB3A2 CSE1L STAT1 LRAT POR HNF1A FGF20 HIF1A MAP2K5 CNOT7 SIRT1 RNF7 CKS2 CHUK C3 PROM1 RASSF6 GFI1 SIRT4 AHCTF1 CAPN1 BTG3 CUL9 MED1 GADD45G PCLAF IRF7 DMTN INS MAPKAPK2 ITGA4 RET CLIC4 PRL PTGDR2 MEIS1 OR10J5 LIN9 DAXX JAK2 TCF21 SDCBP CX3CR1 HES3 RAF1 MEF2C SAFB FBXO32 ST3GAL4 LYN RNASEH2B PARP1 ELAC2 DYRK1A GSTA4 ANG IGFBP3 SCAP CDT1 HMGN5 ZBTB8A NDUFV1 NFKB2 ZYG11B CD44 LITAF N4BP1 HBP1 ZFYVE16 TONSL CDCA7L EIF4E SPOCK1 BCL3 FLII CSF1 NCOR2 IL1B NRAS CDK19 CBL CCR1 RPSA ZYG11A TRIM24 KDM4D LCP2 RDH5 TFRC JAK1 ACVR1 PPP4C ST8SIA1 DYSF ZBTB17 CYP24A1 MCOLN2 CLEC1B PTPN1 OSM TNK2 SHOX ARL16 MAPK1 PGR NR4A1 OGA SPHK2 IRF3 SAFB2 SPI1 NKX2-3 SOX4 CD40LG USP15 CAMK4 IKBKB GPLD1 EID2 PML CLTC EGR2 HSD11B1 OCLN MPZ RNASEH2A IL2RA CCL22 PNPT1 CTNNBIP1 SLC9A3 PLK3 MAP2K1 HDAC9 ADRA1A IL1RN IL2RB HEY1 BORCS8-MEF2B IFNB1 NELFA ZBTB7C LCLAT1

Column: pcbi.1009800.s005.xlsx-pfcM_upstream_regs_data-Unnamed_0
Genes (370): COL4A3 TREX1 ATF6B RAF1 POR ANXA1 ALB SELENOS ETV5 PRDM1 KDM5A MKX HRAS IL13 SGPP2 MAPK8 GNB5 DLL3 PEBP1 AHR MAFG SPARC PIK3CB IL21 FICD TXNIP IL2 ZBTB16 BUD23 ITGB5 MAP4K4 XBP1 SLC5A5 THRA PIK3R1 NR5A2 IL6ST TGFBR3 BIRC3 TNFAIP3 NOD2 ELOVL5 ATG7 SFTPA2 NR4A1 ERN1 ACSL4 EGR1 CAB39L BTG2 NR3C2 APEX1 SDF4 CAMP TSC2 CR1L IL6 RFX5 NR1D1 SP100 APOA1 NFKBIA TRAF3 TSPAN33 PLA2G5 EIF2AK2 SP3 ABCA1 CDK1 TNFSF14 NRG1 MED1 CGA HMGN1 MYB S1PR1 ITPR2 ABCG1 GPR132 RAC1 RETN CNGB3 PPARD EDNRA IGF1R CD44 PAF1 SFTPA1 SOCS1 ETS1 CHD1 APBA3 SGPL1 MAP3K7 THRB LDLR RHO NRG4 SFPQ BRD2 TERF2IP SLC2A4 CRBN RELA LRP2 JAG1 NAALADL2 USF2 CD5 MTOR EIF2AK3 KLF4 RARA NR1I3 FOXA2 BMP6 NRIP1 OSBPL8 TICAM1 SERTAD2 PPARA RXRA PLN HSD11B1 ACKR1 CLPP XRCC6 BLM A2M GATA4 ZFP36 UPF1 EPHX2 MFSD2A S1PR2 BCAP31 RPS6KA5 GYS2 TAB1 PPARG NR1H4 NOS3 NR1H3 CD36 CNGA3 PTH MVP CD86 IL10 LEP DEK COMMD1 ID2 FN1 TGM2 NFATC2 RPL11 TMBIM6 NR0B2 AQP1 CCL2 TBP S1PR3 WFS1 GTF2I MAP3K1 LTB4R ID3 CFL1 FGFR3 IFNE RSF1 IL1B COL18A1 SEL1L ATF6 MAP3K14 SIN3A ERBB2 IL17A HSF1 GDF2 NCOA3 FOXO1 H2AZ1 SCD FBXO32 USE1 ATP2B2 JUNB PRL LEPR TLR2 NFYA PPP1R15A TLE3 TG HAND2 FGF2 NAP1L1 REN KLF6 KPNA2 STK11 SRC SCAP SPP1 CSF2 IRS2 CSF3 SPHK1 GPER1 IKBKE SMAD4 DGKE EGFR SLC13A1 BMAL1 PRKAA1 CSF1 CXCL12 RBM5 ZNF423 PRKCE EIF4EBP1 ATF3 MAPKAPK3 TNFRSF18 MAPK9 TCIM H6PD TNF IL27 SREBF1 KAT2B TCF3 PLCB1 PTGS2 APOE KRT19 CXCL8 ATF7 NFAT5 TP53 BMPER PPARGC1A RB1 HMGB1 CD40LG HSF2 TNFRSF1A STAT3 SMARCA4 TGFB1 CCR2 CALR ELK1 PITX2 NFE2L2 PGR GSTP1 COL2A1 TERT IL4 ERC1 TNFSF11 SIRT3 MAPKAPK2 LIPE AIMP2 TGFA FGFR1 HGF BHLHE41 PI3 ERN2 CREBZF FGF10 LNX2 CCN6 GLUD1 KDM5B EIF4EBP2 HNF4A INSR MLX ZEB1 ALDH1A2 RARB KLF1 FAT1 ADRA1B IL5 NR1I2 RICTOR RNASEH2A SMAD3 PRKAA2 TNFSF10 MYC KAT5 CYP7A1 PTGDR DIABLO NR1H2 ANGPT2 KRAS BMP4 IL33 HDAC3 TLR9 KLF11 THBS4 ACOX1 EGFL7 TWIST1 OSCAR CDKN1A EPHB1 NR2F1 PNPLA2 PDX1 NCOA2 CREB3 LIF BAG1 THRSP INS MTTP FMN2 BSCL2 HNF1A REL TIMP3 CYP2E1 RPTOR SYK SRF EDEM1 CD40 IL3 SLIT2 WDFY2 DUSP1 IL1A CTNND1 CDR2 ERBB4 MYD88 YWHAZ TBXA2R PIN1 TFE3 PRKCZ COP1 ZNF395 AGT PDCD4 PRKCA TLR7 CIP2A P2RY2 LIPC HNRNPAB TFRC NFKB1 F2 DYSF LTBR HIF3A

Column: pcbi.1009800.s005.xlsx-hypF_upstream_regs_data-Unnamed_0
Genes (301): POU4F2 TTN RAD21 DVL2 IRF3 IFNAR1 CCL2 L1CAM BTK RIPK2 ZNRF3 INPP5D TGM2 SMYD3 AGT SIRT6 IDO1 STAT2 HNF1B BAK1 MAPK7 PIK3C3 CTSG SAMSN1 F2R TNFSF13B SRSF6 N4BP1 NR1H2 HRAS BHLHE40 MYOD1 BCL3 ACOX1 LLGL2 SSB PML SMARCA4 BIRC5 NRAS PTEN TNFRSF9 CEBPA MAP2K6 CCR7 PER1 ACKR2 TNIK LMO2 SYK GATA3 RYK INSIG1 ESR2 BCL11B IRF1 CD36 FCGR2B TRIM8 VDR IL2 IL27 SOX4 CCN5 ETS1 CPE PHIP NR1H3 RFXAP OLIG1 ATP7B ITGB4 B2M TRIM38 GSX2 ANGPT2 ZNF106 POU2AF1 PRDM1 NPC1L1 SPARC MSC DYSF SH3TC2 LTF DEAF1 SATB1 LMX1B LHCGR PRL KLB CLTC NFAT5 FLT3LG SRSF1 CASQ2 SCAP TLX3 IRF7 ESRRA KIT GPNMB RNASEH2A FGF2 HDAC6 MYOCD JUNB IRF8 STAT5A HSD11B1 POU4F1 TCF12 TRG KMT2A IL1RN WNT5A INHA IL33 TLR7 FCER1G INSR MAPK9 TNFRSF13C BRD2 RUNX1 IL21 SLC9A3 NFKB2 IFNL1 TRIM24 CD40 CIITA SPI1 HTT SREBF2 SIRT2 HESX1 SMARCE1 STAT4 CASR CLEC12A MECP2 KLF3 RPTOR ALX3 ARHGDIA IL10RA LSP1 CETP PTF1A NLRC5 PROM1 EBI3 IFNB1 PARP9 FLT3 HSPA5 CC2D1A RNASEL STAT1 USP22 NOD1 MRTFB DDIT3 IFI30 IL10 EIF4E IL15 TCF3 AIP VIPR1 VAMP7 ZBTB10 IFNA2 PF4 MYF6 HOXA10 FEV MAP2K5 PPP4R3B UHRF2 PSMB11 STAT3 HLA-A SAFB HRG BAX SOCS1 SREBF1 POR IL6 PEX5L SIRT1 CARD11 APP DEPTOR GABBR2 IKZF3 TNF PIK3CG IAPP ZNF503 LMNB1 ELAVL1 ELF1 ITGAM LTB4R2 LDLR HERC5 CSF2 TCL1A HMGCR FGF8 NR5A1 PDCD1 IFT88 ERAP1 ACSL4 RNASE2 OSM MRTFA HNF4A DNMT3A TLR4 RCE1 MEIS1 RGS4 AKT1 RFX5 IFNG NCOR2 ADIPOQ GLIS3 GH1 TSHZ3 NR3C1 LDB1 ICMT MAPK1 RIGI FBXO32 PRKD1 CDX2 TBK1 DOCK8 HES5 CGAS MET IRF5 KIF3A HMG20A NRG1 SOX2 ATOH1 MYCL SASH1 TLR3 SNCG AREG ZC3H12C SYVN1 RAD51C TET2 LMX1A ISL1 YBX1 CREB1 STING1 NR3C2 CTNNBIP1 SAT1 CHUK HR LCOR PPP4R3A LEF1 NPC1 CYLD CBX5 CSF3 ZFPM1 CSF1 NFKB1 PRKACA TLX1 SLPI RPL10 ID2 CALR IRF9 ITK CTLA4 PDE4D RARA MGAT5 ITGA4 IL4 NCOA2 OTUB1 PDE4B IL17A

Column: pcbi.1009800.s005.xlsx-hypM_upstream_regs_data-Unnamed_0
Genes (495): PF4 NCOR2 PIK3CB STS F2 PIK3CG GFI1 IL24 FOS HBEGF SMARCB1 MYCT1 IL2 SBDS RNF17 IFNA2 CD40LG ACVR1C SIM1 HOXA10 KCNK9 SCP2 HRAS WNT10B PDIA6 C5 EGFR CEBPA TNFSF13B XBP1 HFE LCK NOX1 FBXW7 PTGER2 SPRY2 YWHAZ TBL1XR1 ROR1 NPPB LIPC COL1A2 ATF6 USF1 NR2C2 VIPAS39 CSF2RA NOTCH1 SYK XRCC6 NLRC5 NR1H2 LARP1 RHO IL6R CETP ITK WBP2 TNF INHA POU2F2 MSX1 LMNB1 TIMP3 SCAP FAM3B CSHL1 CYP2E1 MTTP IFNAR1 SIX1 LCAT LTA FGF7 CD160 NEDD4 ICMT SAFB CSF1 EIF4E INSR IL3 ESR1 NANOG LEP PRKCZ COL18A1 P2RY2 KLF6 PHB2 SIM2 RUNX2 ABL1 SMARCA4 EDEM1 IGF2 NGF HSPA8 RXRB IRF1 NRAS FRMD6 RFXANK HMOX1 MYLIP MAML1 YBX1 TXNRD1 BCL2L1 CCR2 RPS6KB1 MMP12 SERPINA3 MEX3A CDR2 STAT3 ST8SIA1 PIK3R1 COMMD1 HTT IL5 IFNG CR1L PTEN RXRG STAT6 LRPAP1 CFL1 MYCN IL37 STRAP ESRRA ERBB3 USF2 GSC FOXP3 POR PSMB9 C3 MKNK1 YARS1 S100A9 SGPP2 KAT2B PRKAA2 WFS1 NFIX ACVR1B PTP4A1 MAPKAPK3 NFKB1 PLAGL1 PPARGC1B NKX2-3 FGF8 GPER1 PLAU LIPE MLX HDAC6 MTG1 PTH ABCA4 SP3 SP1 PARP14 CTNNB1 JMY CARM1 ERN1 RRP1B DUSP1 NFATC3 CST5 AIMP2 ACOX1 NOS2 ATP1A2 APOA1 ID2 NR1H3 IL6 SPIB TAC1 AR EPHB1 CLEC4E AK1 CCN5 GLIS2 ENTPD2 SIRT1 IGF1R YAP1 RBM5 MAPK9 SYVN1 FOXC1 PML IL1B CEBPB LMO2 PRKAA1 SLC30A7 GTF2I JUND TP53INP1 SMAD4 ZFHX3 C5AR1 GPS2 WNT16 FCGR1A OPA1 HLA-A HDAC3 IL1A RXRA RCE1 KNG1 GATA6 SHH ANXA2 DRD2 ULBP1 CNOT7 IGF1 USP24 LSS PPARD SREBF2 ERBB2 UBD TSN FGFR3 APP ZGPAT VAMP3 PCDH11Y PTP4A3 IL10RA DYSF IKBKE SH3TC2 SREBF1 CLPP MFAP2 FBXL5 LCN2 CHUK FOXP1 PNPLA8 MPZ ZBED2 ATP1A1 PMP22 HMGA1 TCF3 IGFBP5 TFAP2A MNT NEIL2 LEPR THRA AEBP1 ATP2B2 BAP1 UCHL1 IL6ST MELK RELA FOSL1 IL7 HBB MECP2 CRBN BRCA2 ATF4 JUN HIF1A ITGAV PRNP TNFSF10 ZMPSTE24 B4GALNT1 MTPN CHRD WNT2B MAP3K1 IL4 CREB3L1 SELP IL11 HNF1A BMP7 HOXA9 SFTPA2 HSPA5 TAP1 TGFBR3 STK16 RFXAP HNF4A SERPINA1 ALDH1A2 PDX1 AGT HSF2 TGFB2 NFYA WDTC1 XDH HSD11B1 CD40 SAG PPARGC1A PNPLA2 SLC13A1 FGF2 PRL NR0B2 ATIC HSP90AA1 NCOA3 SMTNL1 SLC9A3 AGTR1 ANGPTL2 FOXA3 RET SEL1L PTPN11 NAALADL2 ESR2 HTRA1 JAK2 MBTD1 NR1I3 ARNT2 INS SMAD3 SEC23B NCF1 BNIP3L CYB5R4 PTBP1 GDF2 ATP8A2 PRKCE DDX5 OSMR SOD1 CDKN2C SCD KHSRP IL10 NRF1 GAB2 OSM PSEN1 IL15 DLL3 FICD TFPI USE1 MYC TAPBP SIRT3 BGN C1QA ITGB3 HSD17B4 ACO1 IL13 LDLR SCARB1 NFKBIA NOD2 TGFB1 CCAR2 BMP2 NEUROD4 PLTP BCAP31 MAT1A REV1 BRD2 RICTOR APOE NRIP1 SDF4 IL18 EGR1 RPTOR STAT1 MAX HOXB5 SHOX2 CFB EDN1 RBPJ IL22 RARG RGS2 NR1I2 ARHGAP31 SNED1 ITCH NHERF1 WT1 HIF3A APEX1 HSP90AB1 CGA BMP4 MMP3 PAF1 NR2F1 APOB PRDX1 VEGFA PDE8A ERVW-1 PPARA FST SRC BMP6 C3AR1 HR CELA1 CREB3L2 FOXO1 MYB LTBP1 SRF CYP7A1 BCL6 OPRK1 AURKB NCOA2 SIN3B SIN3A BRMS1 OGA AMER1 MBNL1 TSC2 NR1H4 TRIM24 SNCA MAPKAPK2 LDB1 ABCA1 FOXA2 IDH1 EPHX2 NR3C2 NR3C1 GAST FTO SLC2A4 CTSG PLP1 AHR GATA1 PLA2R1 CSF2RB NR5A2 MAPK14 SS18 PPARG TNFAIP3 AVP ERN2 NFE2L2 IRF3 NR4A1 RAC1 DMD RARB ELAVL1 TLX3 FOXO3 ATF6B LIF TP53 HSF1 MLXIPL RPL22 FOXA1 IFNLR1 RORA STK40 TRAP1 TSHZ3

Column: pcbi.1009800.s005.xlsx-bldF_upstream_regs_data-Unnamed_0
Genes (338): BDNF RORA CRTAM SCN1B PITX2 IL2RA TOR1A SP3 TLR7 MEP1B HES1 ALX3 DLL4 BACE1 PRL HMG20B SHC1 IL1RN TRAF3 TRIM41 CCND1 SP6 IL15 OSMR ADCYAP1 TIMP3 CASZ1 NFIB MTOR IFNL1 MME JAK2 SLC27A2 NGF PHF21A LRP1 RAG1 EOMES HDAC4 IL7 MED1 ASXL1 SLC16A2 CALCA NOX1 RUNX3 RRP1B TCF7L2 CREBBP IGF1 BNIP3L NEUROG3 NRCAM APBB1 CD28 IL21 MOG TGFB1 IL10 PSEN1 APP FAS VCAN RTN4 NFE2L2 IFNB1 HTT DGAT1 POU3F1 CSF3 FABP2 IL10RA SMAD7 CD274 SP1 PLD2 ZBTB20 ESRRA GLDN PMCH STAT3 RCOR2 PTEN GNB3 IL7R C9orf72 ESR2 TLR9 CD44 HDAC2 MACROH2A1 TCF3 IGFBP2 RCOR1 CDH1 TAL1 TNF CIDEC ATP2A2 NRAS TNFSF10 FGF10 GFI1 ATN1 KLHL3 WNT3A DBP RC3H1 CREB1 CCDC3 NPTX1 FMR1 TEAD4 ZNF217 ACTL6A LEF1 ELOVL5 TRAF2 CD4 G3BP1 RNF111 RORC PIK3CG GRIA1 FN1 GRIN3A ZNF423 WBP2 TEAD3 NFASC ATXN7 ID3 OGT SIRT1 PARP14 FANCC PRKCE FOXN3 USP18 ZBTB10 FOS IL6 NRG4 SLC25A13 KDM1A FBXL5 CST5 SUMO2 RAG2 CDX1 CLDN7 TCF7 TRPV1 ETS1 GALNS NSUN6 KCNQ2 NTRK2 GRK5 STAT1 ELOVL2 DSCAML1 NLN PNPLA1 CYP11A1 MAP3K7 RBPJ SNCA PAX5 SMARCC1 SNX27 TEAD2 ARNT ID2 DNAJC3 CLASP2 PF4 PTPRB SLC9A6 SOCS1 LCK SERPINF1 ATP7B ATG5 GRIA2 GNAS GLI3 AHI1 DKK1 IKZF2 ADORA2A GPD1 GATA6 SLC30A3 BEX2 MAPK8IP3 LARP1 ERBB4 OLIG2 CIAO2B POU5F1 SUMO3 RB1CC1 AKAP5 CAMP NEDD9 ACO1 INHBA KLF1 PIAS4 RGCC PRDM1 CRTC2 BTK DNMT3A B4GALT6 REST SLC39A4 E2F3 BMP15 SNX17 HSP90AA1 CTLA4 PCM1 STK11 SPOP FABP1 RNASE1 NRG1 NRIP1 CFTR EP300 BMP4 KDM5A EBF1 ID1 IL6R HUS1 NR1H3 TFE3 JAG1 ESR1 RFC1 MLXIPL MKNK1 HES3 PCYT2 CASP2 PRMT1 FBXO2 SETDB1 SGK1 ELF3 MAPT SLC6A4 ASXL2 PDCD1 NRBP2 UCP1 NUP62 TSC1 ALK QKI NRF1 OBP2B FRMD6 LEP PTPRC CBFB ATXN2 SFRP1 ZFP36 SATB2 SP110 DSCAM ADCY1 POU2F2 S100A8 DHX58 SBDS HNF4A CCDC134 PIK3R1 IFNG PCYT1A TAF12 RGS4 CNTF VHL IL24 IFNA2 FGFR2 NR4A1 RIPK1 NTF4 SHANK3 CTF1 TSC22D3 YBX1 ASCL1 FASN RTN2 STAT5B ATF7 POU2AF1 USF1 SNAI1 TSC2 SFPQ IL2 BCL2 IRS2 FOXN1 HDAC1 TRIM28 PRCP PLIN5 LLGL2 RETNLB ATIC PPP3R1 RAB3B GNA12 CYP19A1 FADD NOD1 TEAD1 RUNX2 RARRES2 BMPR1B NTF3 KCNAB2 FA2H DACH1 SOX2 STUB1 SLC6A3 IKBKE

Column: pcbi.1009800.s005.xlsx-bldM_upstream_regs_data-Unnamed_0
Genes (856): ATP7B TRIM59 ZC3H12A FYN GNA14 BCAP31 IL1RN MAP2K1 PDCD4 TRAK2 ZNF750 SNCA LATS2 DAGLA LBH JAK2 STAT5A INSIG1 HSD11B1 FGF7 MYC NCSTN WDFY2 NR1I2 MERTK WASHC5 KIFAP3 GPER1 SCGB1A1 LY6E IL4 CD163 MAP3K7 CHUK SFRP1 CIDEA PTGS1 GNB1 IL12B JUN FXN ATP8A2 BRAF IL17C TCF3 GIT1 CHI3L1 RAF1 IGF1R POMC NRG1 ATF7 VSIG4 C1QTNF12 GPAT3 NRAS LEP TNIP1 PTH TFAM PIN1 PELI2 GTF2IRD1 SFTPD ELANE STXBP3 CEBPA MC4R PHOSPHO1 NKX2-1 TRIB2 CCL5 ITGB1 ST8SIA1 TBP LIPE NRBP2 IL36R C5 INSR BMP4 USP22 AKIRIN2 TNFRSF1A ETV5 CEBPB OPA1 PDGFB LIF NFATC2 IL37 RETNLB IL1A SMARCB1 ANXA1 CFTR HMGB2 PPRC1 TRIB3 INS PAF1 CEP78 CSF2 IFNL1 HSPA5 CREB3 SAFB CIDEB AGER EIF4EBP1 CYBB ACSS2 LAMA3 TLR9 CYP2E1 BTC DOT1L AKAP13 LGALS12 PKM TGFA HPSE GHRL ERBB4 HTR7 TGFB1 MET TLR3 IKBKG CLEC11A RXRA THRA PLA2G6 GCK FOXP3 ELF4 SMAD3 YWHAB PELP1 PRKCD TEF GAS6 CBL SULT1E1 NCOA6 PIK3CG NPVF SMAD2 CSK ABCA1 PSTPIP2 C5AR1 TCL1A IL10RA MAPK6 CEACAM7 BMX ID3 GPHA2 ATF6 CHD1 ELL2 CTSC CHRNA7 SOCS3 CCL3 HMGN1 SREBF2 SAA1 CMA1 CLEC4D PPARGC1A NFIA OSMR TFAP2A MIF TYK2 SELE TNFSF10 WNT3A FMO3 RARA AGTRAP ADAMTS12 CLEC10A EGF CFB OXT CYP19A1 CCL2 PFKFB4 LATS1 SSTR2 GYS2 RELA PDE3B ATF2 CSF3 TAX1BP3 JUND L2HGDH CD69 SPI1 PTGES3 B4GALNT1 IL33 DUSP1 SRI STIM1 AGPAT2 NF2 TACR1 FBXL17 RSAD2 F2RL1 PPARA NCOR1 SHC1 KCNE3 TET2 ASH2L CLEC6A SFTPA1 CD3E CTF1 ACKR2 CTSG PLCL1 SGPL1 CLC PON1 FGF19 GLIS1 CEACAM21 HECTD3 CCR5 SLC25A10 CMPK2 SLC7A11 IL6R CREB3L2 PSME3 MCAT HIF1A CD36 NOD2 CCK DBI RETN CCR1 RPS6KA5 CCRL2 RUNX1T1 KLK5 FGF14 NR3C1 FGFR4 EEFSEC MLXIPL CXCL2 DDIT3 NFAT5 F3 PACS2 RGS10 CSF1R TSC2 S100A8 AKT1 IFNG ITIH1 IFNA2 TAP1 BTBD7 CEBPD CYP2C8 MAP3K14 PRKCE IRAK4 LGALS1 ARHGEF1 GLI3 EXOSC10 BMP7 PAX2 CD300LD RGCC TMBIM6 RIPK2 PARP1 PTGES IL27 ZFP36 IFNGR1 FN1 LRP6 ANKRD42 CASP6 TXN KDELR1 PELI3 MC3R LDB1 PEBP1 POR MAPK3 SCD MAP3K8 ATF3 GRHL3 EDNRB GNE ELK3 AIP KLF4 NLRP1 IFNB1 EHF CYP7A1 REG3A ACACB MRTFB AIRE PTGS2 H4C2 IKBKB BMAL1 TLE1 MEF2B PLAGL1 NR1H3 DUSP2 CHST11 ZEB1 MRTFA SELPLG PON2 F2R ACHE RET HOMER3 TXNIP CSF3R EDN1 GATA4 TFE3 RNF11 PCYT2 STAT3 MYD88 ERN1 SCN7A LGALS9 TRPV4 FOSB HDAC3 FGG TAC1 OBP2B WDTC1 ERBB2 RELB HTR2C USP49 CCDC3 HRG IL4R FAT1 GATA6 LGALS3 CCAR1 MAP3K3 KRAS FABP2 URI1 IL19 PPIF B3GNT2 ADRA1A LPAR1 TMEM184A ANTXR1 STK25 PDE6B EMX1 AGO2 ATIC PRSS8 UCP1 EIF2S1 GATA2 ADCYAP1 ESR1 NEDD9 SIGLEC11 CD200 TP73 IFIH1 JAGN1 LCN2 GIP NRG4 CSHL1 HMOX1 PPP1R15B PDX1 IL3 THRSP ACTN4 PPARG FST MLX OPN3 PRPF19 KEAP1 INAVA BLVRA FASN IL23A AGTR1 HP IFNAR1 CES1 PTMA PML AGT BANF1 TCF7 IL6ST HDAC10 MAPK9 PRMT5 ORMDL3 HCAR1 NQO1 LBP PROKR2 XRCC5 NAAA SLC39A14 SGPP2 ADAR BAG1 SOD2 NOS2 SCAP ITCH MED13 MAP2K5 NR1H2 KRT17 RAC2 LAMA1 GAST CD300LF RAB5B PRDM1 POPDC2 CD8A ADCYAP1R1 CYSLTR1 NT5E PTGER2 ZNF184 CYB5R4 EIF2A AXL BCL3 NFIB SGK1 ECSIT TRH FGF21 POLA2 TRHR GNAQ ANGPTL8 PLCL2 CASP8 RORA JAK1 EBF1 GPNMB WLS KLRC2 SIRT3 SPIN1 SREBF1 ALOX15 FGF10 SELP PTEN DGAT1 IL2 EIF4EBP2 GPAM ALDH1A1 AFP HLF USP7 SCNN1G CAMP UPK2 ACACA TICAM1 ABCC2 COL10A1 PRL SCNN1B TICAM2 IL11 NR3C2 HNF1B GATA3 TNFAIP8 NPS STAT1 GRK2 CXCL1 PRKCA CREBZF DGAT2 CNR1 JAG2 IFNLR1 TSC22D3 AGRP NR1H4 USP6 APOD JCHAIN SP110 PARP2 PTPRJ AZGP1 EIF2AK1 KCNJ2 CHCHD5 ADIPOQ GPD1 PPARGC1B APOA1 THSD4 SOST SYK DRD5 CFH ADGRF5 PDCD1 DLX3 FOSL1 DLGAP3 MYCN PTPN11 ACOX1 NFKB1 IFNL4 SLC27A2 MUC2 GLI2 ALDH2 NRIP1 ITGA4 CEACAM6 MMP9 LEPR FES CXCL6 CEACAM5 ITGA1 KLRD1 CHRM3 NTNG2 ATF1 CASP1 PLA2G2D PCSK9 NONO STRA6 DNAJC14 MAVS LYN ZBTB7B CDKN2A MTOR IL22 LY6K RNF31 CYP4A11 UCP2 PLA2G2E MAP4K4 APOB C1QTNF6 STX11 CETP TGFB2 EPGN KLF6 LDLR NFKBIA CHGA ANGPTL3 ERBB3 LRRK2 ADIPOR2 CSF1 TYR CD38 HNRNPF FOXO3 TGIF1 NCOA3 GALP S100A9 NR0B2 FCER1G VTN AGTR2 SPINDOC KLHL21 NOTCH1 PILRB SLC2A1 MAPK12 P2RX4 MAPK1 TNFSF12 BAG4 HSPA6 EIF2AK2 SRA1 PLIN1 NPPA CD44 SRC HGF SNX27 FA2H MEDAG EPO RAC1 NGF ETS2 ABCG1 GNB2 ADRA1D SEL1L ANGPT2 TREM1 FABP1 PAK6 F12 HSF1 TLR10 MAP3K1 PRSS2 EPAS1 PDIA3 MAPK8 VAX1 POU4F3 PRKACA CLOCK NR1D1 RHO HDLBP PROK2 GPHB5 CARD9 THRB SST EHMT1 SLC1A2 SLC27A4 CCR4 TRAF3 BTNL2 MBTPS1 TFRC IL1R2 JUNB ELOVL2 CSTB NR1I3 RXRB KISS1 FABP4 BTK KRT71 NLRC3 EIF4E CELA1 IL11RA AMBP IL6 PLA2G1B NR5A2 IL10 UPK3A MAT2A CEBPE AREG GPSM3 CXCL9 IL13 PNPLA2 ACOT13 ECI1 TLR4 TBC1D4 GBP2 ACP5 CD5L LAMA5 IGF1 P2RY4 TGM2 ITGA5 IL36A IL1R1 CCNC SLC2A8 BRIP1 TLR2 ORM1 RPS6KA4 PTHLH GATAD2A ETS1 F7 VDR STAT5B CIDEC PTX3 TRAF3IP2 PRNP LAMTOR1 SMARCA4 ICAM3 CTH KCNQ1 NLRP12 BCL2L1 MEP1A PPP2R2D IRS2 SRF IL36RN ELOVL5 AXIN1 PIK3R1 IL17RC HDC TRIB1 HSF2 NFIL3 NCOA2 CXCL10 FAS APOE PTGER1 RPE65 BID SALL4 SLC16A3 RALA ANKS1A TRAF2 MAPK7 IL15 FOXO4 TBK1 C1QTNF1 XDH CREB1 MAPK14 PPARD INSIG2 TNFSF11 BSCL2 ELN AHR CD14 SUZ12 PPY EIF2AK4 THBS4 SLC25A13 IL17RA NCK1 ST14 CRTC3 OSM SENP1 FGF1 GRAP NPC1 BRD8 SLC39A8 TYRO3 CD8B TNF AP1M1 CYP11B1 FLT3LG LILRB4 GAD1 B4GALT6 WNT4 TYROBP HRH3 LPIN1 ATP5IF1 NFKBIZ ARIH2 KLF15 KCNK9 UTS2R IL1B IL22RA2 FOS CLIC1 ANKRD17 NTS PLIN5 CISH CFLAR ASGR1 BPIFA1 ACLY CYP2J2 EGFR SPATA2 HNF1A PNPLA8 GSE1 STS PLAU FICD NCF4 ATF4 C3 NFYA IL17A ARHGDIA SIRT1 GH1 ELAVL1 SELENOS ARHGEF17 EIF2AK3 IL5 KMT2C LMO2 DYSF

Column: pcbi.1009800.s006.xlsx-F_cell_cell_signaling-Unnamed_0
Caption: modules, we performed an IPA Core Analysis on the genes within the blood-brain modules (**S4**)  The full IPA upstream regulator results for the genes in the blood-brain modules.(XLSX)  Click here for additional data file
Genes (130): PRKAA2 RELN DMD AKAP5 PHF21A GABRA1 MKNK1 CREB1 GRM3 ATOH1 GRM2 SLC6A4 DRD1 DSCAM SLC6A3 MME ADRA1D KCNAB2 AR SUB1 APP SGK1 AHI1 RAB3B SLC9A6 NCAM1 HES3 USP37 LGMN POU4F1 MAPK8IP1 PCYT1A SETDB1 NGF BAIAP2 ASCL1 PRKAA1 NKX6-1 NR3C2 DNM1 DSCAML1 SNCA NEUROG3 FFAR3 REST BRD2 SBDS HMG20B CHMP2B BHLHE22 GRIN1 AGRN EOMES NEUROD1 KCNK9 MAPT SCN1B FMR1 SLC30A7 DLG3 TLX3 TSHZ3 FBXO2 FEZF2 RASSF1 HTT ABI1 GSTP1 KCNIP1 RET NPTX1 SLC6A2 ADORA2A HTR2A CCKAR RCOR2 KIF1B DAB1 NFASC HOMER2 DNMT3B FEV DPP10 ADAM10 SLITRK5 LHX2 ADRA1A NTRK3 RTN4 VPS26A NTF3 ISL1 HOXB13 SNX27 CASZ1 ELAVL4 SOD1 GABBR2 FANCC GRIN3A ANLN NGFR GDNF PLD2 SHANK3 RORA ATN1 SLC30A3 UHRF2 PSEN1 EBF2 TLX1 APPL1 HNRNPR SAG ZFP36L2 KCND3 PDYN TTN DTNB MARCHF5 HDAC4 CACNB4 DTNBP1 MECP2 FUBP1 BDNF EED NPAS4 NEUROG1

Column: pcbi.1009800.s006.xlsx-M_cell_cell_signaling-Unnamed_0
Genes (84): GOPC REST FRK BAIAP2 SNCA HOMER2 SERPINE2 ADAM10 PDYN IGFBP4 ADORA2A FMR1 NPY PSEN1 HIC1 EFNB2 CHRM1 APP SUB1 FEZF2 SLC6A2 DNMT3B AP3D1 SLITRK5 ZC3H14 ALKBH5 GRM3 NFIB SETDB1 NTRK3 HDAC4 TSHZ3 NRXN1 UPF2 ADRA1B GRIN1 OTUD7B CTR9 BLOC1S6 NFYB NPAS4 ADCYAP1R1 PRMT8 GRIN3A HTT MECP2 SOD1 MUC13 BRD2 ARID5B DTNBP1 CREB1 FERMT1 GABBR2 CDK5R2 ITGA9 TNFAIP2 NR1D2 LAMC1 SLC30A3 GRM2 PLAG1 NEDD9 PRKACA PHF21A CADPS NKX2-5 EOMES DNMT3A BRD1 HAS2 MAPK8IP1 DSCAML1 DLG3 MAPT FKBP1B BDNF IL7R TRH GABRA1 DLG4 BHLHE22 ATN1 DSCAM

Column: pcbi.1009800.s006.xlsx-M_Immune_Response-Unnamed_0
Genes (177): CST5 TCF7L2 COMP SPI1 FGFR1 HSPH1 ANO1 ECSCR TET2 HDAC10 BLOC1S5 HAND1 IL27 MUSK TCF4 KIT KLF2 NAA30 TRIM28 TKT ANXA1 DGCR8 CASR S100P PRKCD ZNF366 EP300 PTGES CLEC4E MNT CERS3 POFUT1 GNB1 PSEN2 SYK OPN3 INPP5D CALCB CDK10 CCL5 IL12A GNB2 HMOX1 EPO NCSTN ABCC1 HOXA3 DDX4 BRAF CDK19 CTBP1 IL1B RUNX1T1 LMO2 IL6ST VPS35 THRAP3 NRBP2 CDKN1B EGFR IL10 SEL1L ERBB2 DYSF AKT1 SIRT4 CSF3 TYRO3 SATB1 PRDM1 UTP3 ESR1 CEBPB HDLBP KRT71 MLXIP THRB ILK ABCG2 ZAP70 MTTP WASHC5 BRCA1 STAT1 PSMD10 TNF REL GABPA CREBBP CIDEA TSC2 OSMR IL23A PIGQ TNFRSF25 ST3GAL5 BHLHA15 ZFP91 BTNL2 UPF1 SOX10 STIP1 TRIM24 FGF21 PRL DR1 SUV39H1 HNRNPK CCNQ ADAMTS13 FOS USP22 COMMD5 GSTP1 TP53 LDB1 OSM TLR9 RPTOR BMAL2 ELAVL1 ZEB1 PGR NPC2 EIF4E PPARGC1A TGFBR2 AGTR1 FOXO3 GNA12 B4GALT5 ADAMTS5 HPS1 CREB1 ATF4 NOTCH1 COMMD9 ACOD1 FBXO11 SPTLC1 IFNG IL3 WNT9B KPNB1 ZNF382 CSF1R OGA MYC VSX2 VCAN TNFRSF10A MSGN1 FLT3LG POU2F2 PIK3R1 AHR FGF10 MEF2D PTGER2 RAX TGFB1 ADIPOQ GPNMB IL27RA STAT3 RUNX1 SIN3B SP1 DCAF1 GAST KRAS CD5 SOX7 AP1M1 NAB1 CEBPA TLR4

Column: pcbi.1009800.s006.xlsx-M_Protein_Proc_Mitochondrial-Unnamed_0
Genes (201): CAB39L GABBR1 ACKR2 TPM1 ACOX1 ZIC1 NGFR C1QBP NFE2L2 TASP1 GAST SUB1 MLYCD FDX2 HDAC3 VTCN1 CDKN2C NEK2 COL18A1 NCOA3 MAX GJA8 TRPV2 GPI ATP2A2 TFPI2 CA4 TRIM21 ECT2 BAD FTH1 PIK3R3 FDXR MYC BACH1 E2F2 SLC9A9 LMX1A ARG1 ARF1 NGLY1 COL4A1 CCNK CDKN2A KRIT1 FOXM1 SLC6A1 CDKN1A ABCB7 PLAC8 ATM RUNX1 KCNIP2 CTDSPL E2F3 HIPK2 EIF4A3 PADI4 RBM14 EIF2B1 HIRA PTPMT1 NCKAP1L CLOCK CDC25B LRRK2 YAP1 CHEK2 HBEGF FH ABL1 IGFBP5 FOXF2 BRD3 PPM1D CXXC4 FTMT STAT4 CTSB GNL3 CCND2 FZR1 VAX2 SKP2 E2F4 KHDRBS1 IL3 RICTOR IBTK PML FUS NFYA PNPT1 HSP90B1 NF1 CINP KLF13 MMP2 OGT EFNB1 IREB2 RB1 EHHADH GALR1 TJP2 PDE3A SIRPA MAGEA11 ZBTB48 PNN GSR CAMK2N2 LMX1B NHERF2 KLK4 MRPL12 IRF5 ACO1 FLOT1 RALGDS HNF4A CHEK1 NUBP1 FBXL5 PSMD10 STX2 STIM1 ICMT WWC1 FANCD2 MCF2L NPC2 IKBKE BAG1 EIF2AK3 ABCB6 PPP1R15A KDM5A DOT1L NRF1 RASSF7 THOC1 PER2 KLF15 GNRH2 NFYC AMBN OLA1 MUCL1 S100A12 UBA1 NFYB CUL1 ELP1 DHTKD1 GATA1 SRSF3 ATAD2 KRT10 GPR183 ALDH2 NELFB GRP TNK1 KLF1 HSPG2 EGR4 EPO ADRA2B HNF1A MAP1S GSK3A FTL STK11 CTDSP1 RBL2 GADD45A BNIP3L NAALADL2 IL1RN PTCD1 CDKN1C PIWIL2 E2F7 SET RB1CC1 CCND3 HSD17B4 FOLR1 CCN4 PECAM1 GTF2I COMMD1 PKM OSGIN1 PTPRC EWSR1 PLAUR E2F1 IPPK IRF9

Column: pcbi.1009800.s006.xlsx-M_Fatty_Acid_PPAR-Unnamed_0
Genes (114): ACOX1 MLXIPL MEDAG MED1 PEX5L FABP2 DES CD300LF PPARGC1A PLIN5 ELAVL1 GDNF ATP5IF1 ACSL3 BMP1 MAPK9 CLCA1 CFTR KDM3B NRIP1 ITIH1 TWIST1 TNFSF10 STK25 PPARGC1B TERF2 LDHB SMARCC2 ADIPOQ SCD SMAD7 GTF2H4 UPP1 MTBP INS SCAP IGF2BP1 EIF3M WDFY2 GNRH2 ADAMTS12 NRAS NR1I2 RNASEH1 TENM1 PLAA EPC1 SLC27A2 MYCN CEBPA DSPP BCL6 MYF6 SREBF1 KDM8 OGG1 ANGPTL3 UBD INHBA PNPLA2 PML ERBB2 MICU1 NCOR1 PPARD PPARA SREBF2 EHHADH LMTK3 MAPKAPK3 NFKBIA ACACA CRTC3 CLOCK ANGPTL8 ATG7 CD82 CREM ADAM12 PPARG ACSS2 VWF SMYD1 HSD17B4 SCP2 INSR DDX21 ABCD1 TACR1 FAM3B CIDEC POR BRD2 FOS ADIPOR2 MYC SIRT6 PHYH TFAM CIP2A MYCBP PKM F10 CRTC1 RPS19 RPL11 ITIH2 METRNL DBP NRG4 MAP4K4 GNMT SERPINC1 AGT
